Source: Rummagene, which extracts columns of genes from supplementary tables. Genes are given as human symbols even where the study used another organism, and not in the table's order.

Genes (741): TBX3, ZNF148, RORC, ARX, SIRT2, ZNF24, SREBF2, STAT5B, CDX2, RNF14, NAB2, POLR1H, HOXB7, POU5F1, POU2F1, XBP1, NFYA, ATRX, NFRKB, ZNF175, MEN1, PTMA, IKBKB, RXRA, GZF1, STAT5A, ARNT, SMAD2, IRF4, SIRT1, PURA, HOXC11, HIRA, ELF3, GTF2I, ASH1L, NR3C2, NFIA, FOXF1, LHX3, SALL3, ZMYND11, ELK1, NPM1, ASCL1, XRCC6, ZNF202, MEF2C, HMGA2, POU1F1, IRF5, SKIL, MEF2A, NFATC3, SREBF1, CHD8, LRRFIP1, NR2F1, RARA, NCOA3, IKZF1, MAF, NRF1, TEAD4, CTCF, SSB, CUX1, HIF3A, ZNF383, TEF, NAB1, MECP2, HDAC3, POLR1A, NR1D1, HDGF, APBB1, SRY, STAT1, DDIT3, DLX5, HNF4G, HR, FOXL1, E4F1, SOX10, NFIB, ID4, NCOA1, TBX5, NSD1, RORA, JARID2, FHL2, PHOX2A, TP53BP1, NCOR1, HEY2, SEC14L2, L3MBTL1, SIX1, POU2F2, POU4F1, NR2F2, IRF2, CTCFL, BTG2, PAX6, PARP1, ZNF160, AIP, FOSL2, SIM2, NFIX, SOX5, HOXC10, ELF1, GLIS3, NFKB1, APEX1, PTTG1, TSG101, DNMT1, CLOCK, VHL, MAX, GCM2, HOXA4, TTF2, ZBTB7A, CNOT8, NR5A2, HOXB13, BACH2, NR4A2, HNRNPD, BARX2, UBP1, MSC, ESR1, GATA5, EIF2AK2, CNBP, SMARCA1, MED15, ZBTB17, HES1, E2F8, TP53, ELL, PREB, MBD1, REST, DEAF1, TCEAL1, HOXA7, DLX4, ABL1, USF1, KLF7, PBX1, ARID1B, ATF1, ZIC2, ZNF410, MLLT10, PER1, KHSRP, HIVEP2, ERF, FOXO4, CRABP2, HOXB4, PLAGL2, RFX1, RELB, NFYC, KLF16, TCF4, KLF8, MRTFA, BDP1, E2F5, SPEN, BCL11B, NR3C1, PGR, STAT3, ELF4, STAT6, MAZ, ATF7, RBL2, RUVBL1, MAFB, POU3F2, MITF, HIPK2, FUBP3, NEUROD1, PAX5, ERG, ETV4, GATA6, EN1, AIRE, CEBPD, TFAP2C, FOXJ1, TSC22D3, KLF6, SP1, NFE2L2, TCF7L2, ISL1, DLX3, NOTCH3, CRTC1, HLX, ETV1, AHR, ETV6, MLX, MTA1, KAT2B, POU3F1, GFI1, TIAL1, TBPL1, GTF2B, SRCAP, LEF1, HAND2, TFDP3, NFATC4, VEZF1, ZBTB16, ATF3, MXD1, FOSB, KLF11, DEK, MAFK, TCF21, ATF6, RELA, E2F7, KAT6A, FLI1, IRF3, FOXP1, UHRF1, HDAC2, HOXA1, PRDM1, MCM6, TAF1, SRF, EZH2, NR1I2, GATA2, ARID1A, HINFP, JUND, CTNNB1, HLTF, HOXA10, IRF6, RB1, POU2F3, KLF9, SMAD1, HTATIP2, TFAP2B, TFCP2, STAT4, LMO3, FOXL2, TRERF1, LIMD1, WWP1, SNIP1, BCL6, BRCA1, FOXO1, EHMT2, LMO2, E2F1, ZEB2, ETV2, EP300, VDR, SIN3A, FOXC1, IFI16, ZNF239, GABPB2, SCAND1, WT1, E2F3, PITX2, HAX1, RFX3, MEIS1, CEBPE, BTAF1, NFE2, BPTF, FOXD3, TRIB3, FOXK2, ARID3A, ILF2, FUBP1, NFKB2, ING2, HMGN1, ID1, OTX2, IRF1, PRDM14, CREB3, SOX3, APC, SERTAD1, LMO4, PAX2, SMARCB1, MAML1, ECD, ENO1, UTF1, GATA3, PTF1A, KLF1, MAFF, FOXA2, FOXQ1, PITX1, PHF10, ONECUT1, IRF8, PIR, CREB3L1, NKX2-5, NFKBIB, MDM4, ZNF444, HOXA9, NRL, MAFA, DDB2, JUNB, NUPR1, SHOX, SUPT3H, RB1CC1, PAX8, CEBPB, HIC1, SNAI2, SATB1, TFDP1, SOX6, MXD4, PHOX2B, SND1, KDM4B, HOPX, PKNOX1, CTNNBIP1, TAF4, MXI1, HEXIM1, TEAD1, ZBTB5, PER2, JUN, SMURF2, GLI2, RFX5, RARG, NR2C2, SETBP1, NR5A1, MTF1, ESR2, FOXP2, SPI1, HDAC4, MZF1, ASXL1, KLF12, PDX1, TBX20, DBP, SNW1, HES6, HOXC9, NPAS3, HDAC9, FUS, RBPJ, NCOR2, RFX2, USF2, THRA, MYBL1, LHX2, SALL4, NPAS2, CEBPG, TBR1, TCF12, TCFL5, EBF1, LHX4, CREM, ZNF267, NHLH2, RFXAP, SRSF1, HOXA11, BARD1, CITED2, EGR1, TRRAP, CBX7, GATA1, GCM1, MYB, NEUROG3, ZFP36L1, CBX6, SP2, PLAGL1, TBL1X, ATM, BRIP1, MYF5, PPARGC1A, SP3, GRHL1, FOXH1, MCM2, LDB1, MYBL2, NCOA4, PDCD11, SOX4, CREB1, UBTF, PIAS4, HMGN3, NKX2-2, TRIM24, GSC, MAFG, PPARA, TOB1, ELK4, CHD4, MYOCD, NFAT5, TFAP4, DNMT3L, TNFAIP3, ILF3, ZFHX3, ETS1, LMX1B, TCF3, HOXA5, NFATC2, E2F2, HMGB2, BMAL1, HSF1, ZNF143, MTA2, CBFA2T3, FOXE1, LCOR, XPC, BTF3, ESRRG, NSD2, DACH1, SLA2, ZBTB2, NR2F6, HBP1, ZNF350, MLXIPL, XRCC5, NF1, HNF4A, TWIST1, THRB, LYL1, NFE2L1, SOX11, CDCA7L, FOXM1, HEY1, CBX8, ATF4, SOX2, NKX2-1, PIAS1, EAPP, HDAC10, NR1H2, RARB, KAT5, TAF5, HDAC5, KLF3, ZNF76, MLLT3, FOXN4, ING4, BACH1, NPAS1, FOS, PAX4, NR4A3, NR1H4, TLX1, COP1, MSX1, NFKBIA, IRF9, EGR3, MBD2, ETV3, GLI3, MYC, ID2, KCNIP3, NR0B2, NR1H3, SMARCA4, RUNX2, PBX2, RREB1, ELK3, BMAL2, SFPQ, TFEB, POU2AF1, CEBPA, WWTR1, NR0B1, STAT2, ETS2, KLF4, HDAC7, SP100, FOXO3, E2F4, GABPA, EPAS1, EHF, TLE5, NR4A1, BHLHE41, ZNF217, MCM4, PPARG, SP7, ZHX2, NR1I3, PLAG1, KHDRBS1, PIAS3, NCOA2, RAD51, PITX3, NR2E3, EOMES, SPDEF, KDM2A, SF1, AATF, HNF1A, FOXF2, SPIC, MYOG, RBMX, NFIL3, FOXN1, ZEB1, JDP2, RUNX1, TCF7, GATA4, ZBTB14, FOXP3, PPARD, KLF5, SP4, PCGF2, BCL11A, MEF2D, TP73, GTF2F1, MYBBP1A, TRIM28, ONECUT2, ZFP36, PML, CIITA, CNOT7, E2F6, FOXG1, HDAC11, ZNF224, BCL3, TWIST2, TSC22D1, MED23, TGIF1, KDM4C, KLF15, YY1, TP63, SKI, NCOA6, ESRRA, TBX2, KLF13, NFIC, HSF2, SMAD7, CEBPZ, ERCC3, BIN1, EGR2, NELFCD, DNMT3A, HCFC1, ATF2, ZNF300, HOXB1, NFYB, LIN28A, NRIP1, PHB2, PAX1, RUNX3, ID3, GTF3A, PAWR, SMAD3, TRPS1, CREB5, KLF10, SOX9, CBFB, TFCP2L1, NELFB, SOX17, GBX2, EVX1, COPS5, HOXC8, CRX, TFAP2A, TBP, AR, ATF5, GFI1B, FOXA1, MSX2, SMAD4, PA2G4, GLI1, RFXANK, IRF7, PROX1, HHEX, FOSL1, URI1, BRD7, SPIB, ZHX3, ANKRD1, CTBP1, PAX3, ETV5, RBL1, NKX2-3, ZSCAN21, REL, HIF1A, SATB2, NFATC1, HLF, TRIM16, ZIC1, RBBP7, OTX1, PIAS2, MED1, HDAC1, ZNF382, MYF6, TAF12, DR1, KLF2, GABPB1, TAL1, ELF2, YBX1, TCF19, FOXA3, ATOH1, HOXD9, HOXC13, ERCC2, SUGP1, SLC2A4RG, POU3F4, HMGA1, CDX1, NANOG, NKX3-1, TBX21, ING1, HOXD1, POU4F2, MYCN, HOXD3, MYOD1, CREBBP, RUNX1T1, HOXD13, EWSR1, SNAI1, MTA3
Column: mmc2.xlsx-DGE_table_Imm-high_vs_Imm-low-TF

Genes (2314): SPAST, GALNT3, DPYSL2, IHH, DLX5, GUCY1B1, DOCK1, ZNF175, CCN2, PRKCE, ABCC1, MXD1, ACLY, CLDN3, HLA-DRB5, VEGFC, NDC80, LMO1, ADH6, HEPH, RUNX3, UTRN, SOX18, ING4, ITGB3BP, RNF111, BECN1, PFDN4, WASF2, ZHX2, CYP11A1, WDR5, FGL2, RRM1, CISH, GATA5, CCL2, MFN2, LGALS4, DES, ILK, HSPB8, HECA, BCL2L11, MAP3K1, CYP24A1, TOP3A, PCYT1A, MCM3, SOD2, SPARC, KAT5, HSD3B2, METAP2, NT5E, PIN1, RASSF1, DDB1, CXCR5, CD163, SCARF1, AKR1C4, NRAS, AKR1C3, CD3G, CDH6, ACACA, PRKCA, NAB2, SFTPD, MEP1A, B4GALT1, CCL11, GSK3A, PDCD1, GUSB, CD6, TGFB2, TNFRSF17, IFNL2, CCL21, TBX18, BCL3, CXCR2, ATF7, ASPN, CDT1, ALDOA, CAPN10, LIPC, UBE2D3, SIDT1, NMNAT2, SPHK1, NOSTRIN, APOD, NEDD4L, LOXL2, GRM2, FOXL1, ATAD2, CD2, TFF2, PML, S100B, CHUK, NR5A1, DHX9, STARD7, LHX6, PCSK2, IKBKB, APOM, SIX3, FOXA1, MLANA, MYBL1, UGT2B7, MEIS1, CYP1A2, PAX5, ALOX5AP, APLNR, PHOX2A, PDHX, CD36, IAPP, SCTR, SOCS7, E2F6, WNT7B, RPS6KA3, TNF, FOXP1, MAOA, CCNT1, NOL7, MBD2, OGG1, DUSP6, TFAM, HOXB8, WASF3, HSPA1L, CLCNKA, LYL1, CBX5, TPO, PDX1, NEUROD1, SLC39A1, ASCL1, XRCC1, MAF, TRIB2, FZD1, RELA, CYP2C19, PMAIP1, KRT4, TNFRSF9, CAD, SP7, HLA-A, TNFSF13B, ADAM12, FCGR1A, CETP, AMACR, NCF2, KRT18, SLCO1B3, DEK, POLD2, CXCL12, IL1A, PANK2, PLAU, PURA, CYP27B1, CSH2, FLT1, TNFAIP6, ICAM2, CCND3, APC, CXADR, COL10A1, ERG, GADD45A, BTG2, COL1A2, RGS4, COL4A4, RLN1, EPHB2, NR0B2, LTB, NOS3, MAPK1, SIGIRR, MS4A1, HR, HPR, NRIP1, UBC, CAV3, SPN, HLA-DMB, BAD, HMGCS1, CDK2, AVP, ATG7, NCAM1, LRBA, IFI16, HGF, PODXL, TAP1, ESR2, CNMD, DEFA5, ELANE, MDM4, SYN2, MYL2, FGL1, CHAT, BCL2L13, PLOD1, SH2D1A, NOLC1, COL18A1, TPH2, KRT7, E2F1, APP, SCAI, HSPD1, EAPP, PKLR, SLC15A1, AKAP12, CIITA, PSG7, FLI1, VAMP2, TNFRSF11B, S100P, TBX21, AURKA, HOXA10, KCNH2, MTA1, ECE1, ELOVL6, CEBPD, FGFR3, IL1R2, TBXA2R, HCFC1, TRAF1, SERPINF1, RHO, ID4, CCL7, SCNN1B, TGIF1, FOLR1, BNIP3, PPOX, PSEN1, PSMC5, NOD2, ATF2, HSPA8, SIVA1, ATP5F1A, CDKN1C, NPPA, PPARA, SND1, CCND2, SOST, GUCY2C, LMO3, LRP5, H2BC21, ZNF217, C4BPB, NELFCD, LAMA3, NEUROG2, IL3, CTSS, MIP, BAP1, CTCF, LGALS9, YBX1, STAT4, HCN4, ANTXR1, SFTPC, TBX5, EXO1, CITED2, GNRH2, TERF1, HBB, MELTF, PCSK6, NES, HBZ, POU4F1, TUBB3, CRHBP, BRCA2, MCM8, CAT, MUC5B, COX7C, LTA, SIM2, NRCAM, FSTL3, ABCC6, SHH, NPPB, LCT, ESCO2, RHOA, TNIP3, CNP, BACE2, NGFR, SLIT2, MATN1, COPS5, AICDA, CTSL, HDAC9, VSX2, TEK, PADI3, TOP1, CA9, ARHGEF1, RAB3A, FOXP3, SLC7A5, IGFBP5, PAX6, SET, COL11A2, HIP1, HNF4A, BAMBI, DNMT1, KLF3, PIM1, IL11, TGFBR3, PRKAB1, CALB1, ARNT, SPINK4, TCF7L2, SLC22A4, SSTR1, TNFSF11, MSMB, TLX1, AGT, VEGFB, GAS2, SRPX2, IL24, CCNA1, CDH17, RET, PDE5A, PRG3, TBXAS1, CLDN7, EPO, SRD5A1, IRAK2, EREG, TFPI2, JUNB, SOX10, CHEK1, CDC25B, SRPX, WIF1, FOXE1, CYP19A1, IFNLR1, CCNG2, ADRA2B, TNFAIP3, NFKBIB, MAPK3, KRT19, SIGMAR1, HAMP, IL23A, POLD1, LAMB1, SURF2, LRIG2, RCC1, ELAVL1, MAPK7, HBD, PLA2G2A, NRF1, ST3GAL1, SPRY2, PIK3CA, TAF4, SART3, CALD1, AMHR2, LAPTM4B, CSNK2B, TNNI3, SOCS1, HBE1, NKX2-1, HOXC8, NR1I3, GGPS1, MMP12, EXT1, SLC34A2, KRT13, SLC8A3, POLK, ATP6V0E1, FES, ALAS2, ADAMTS1, DEFB4A, EGFR, PAX2, AKR1C2, IFIT3, IFNGR1, CEBPE, LAMTOR5, PPARGC1A, HTT, YWHAQ, FAF1, PHLDA1, KCTD11, CPT1B, MPL, CYP3A4, ABCB4, CA2, L1CAM, TGFB3, PLXNA1, TSHB, PAEP, AXIN2, DUSP4, TAPBP, SOX14, NRP1, ITGA2B, FGB, BLMH, MYB, WAS, POU4F2, GSC, NR1H4, PBX1, TNC, MAP1LC3A, SMARCA1, GNLY, KL, GYPA, CNR1, ACRV1, DNM3, GPX4, IL1B, ZAP70, ID1, IFNA13, BHMT, IL1R1, MGP, SRF, HNRNPA1, ETV2, TYMS, MYCBP, CHI3L1, HPSE2, KIT, RAB4B, MAPK14, CREBBP, IL1RN, NUPR1, PER2, SNAP91, ATF5, CREM, CDK6, SP4, BDKRB1, SPP1, GPR39, HOMER3, LMO4, CCL19, MPO, MNDA, PSMB9, FGF9, SCT, PELP1, PPM1D, TSHR, CEACAM5, NRXN1, HLA-G, SLC1A4, HES6, LAT, LMO7, CDK20, NR1H3, CFI, CYP2F1, PDHA1, PCSK9, ACE, MYL9, FOXP2, MGMT, KIF2C, AGER, FXN, CABLES1, SREBF1, MSH6, IFITM3, CEL, DYRK1A, PRM1, CDX2, LHB, SEMG1, PCK1, DCBLD2, MAP2K4, ECT2, HIF1A, VHL, IL5, GH2, HLA-DRA, SETD2, PTGS1, ABCB1, SLC6A4, HOXB1, IBSP, IPO7, CCNB2, OTC, PTPA, DACT2, RPTOR, APOA4, PRTN3, CRABP1, LTC4S, POU2F1, ITGAX, ME1, IER3, SALL4, SELP, ASS1, CASP1, MDC1, RB1, WBP1, CD34, CXCL10, HOXA7, FDPS, MUC1, MCM5, GATA4, UXT, CCR1, CYP1A1, TAC1, FGF4, HEY2, HMMR, MEF2C, GLS, CARD8, VGF, CD59, OPTN, KHSRP, VWF, GLI2, CD22, BAALC, ADGRB1, NOD1, MTF1, FOSB, XIAP, CRY1, GLRA1, TNFSF10, IVL, ABCG4, LOXL4, STAR, CAPN6, SYTL4, CYP2D6, APEX1, ZNF202, BCAR1, BHLHE40, ID3, TK1, DEFA1, CARD11, BST2, KPNA2, UBE4B, FSHR, STMN1, TPT1, PKP3, RGN, VCAN, FDXR, CYP8B1, NHLH1, CD8B, FGF10, DMPK, PRDM2, TBX4, TLR9, EIF2AK2, CCL5, GP1BB, TTK, LIN54, PLD1, PROM1, POLB, ROS1, MSLN, RAG2, IL32, EIF4E, HSD3B1, APOA2, ANGPT1, HSD17B2, CD40LG, CDKN2B, NR4A1, SRR, CALR, MAFA, UBE2C, GCLC, KISS1R, FBP1, DACH1, MAP1LC3B, MKNK2, SNAPC1, IL21, PPIG, SHBG, GOT1, INSL3, TAF1B, FTH1, PTGDS, CYP11B2, MMP28, HES1, SYP, DLC1, KRT10, CRY2, PSEN2, IL27, PTGS2, SLC6A6, DSG4, BRD2, PRDM1, XPO1, HLA-DQA2, CTPS1, ITGA9, LBP, DNAJB4, SCARB2, TFAP4, SGPL1, CD69, CSNK2A1, PTGES, CD14, ASNS, UTF1, RIPK2, BLTP3A, ITGAD, TMEM71, ACAN, FADD, RAD51B, ESRRG, GTF2B, RSF1, GATA1, STK11, GAPDH, HLX, DDX20, PENK, ENPP2, MCAM, WNT3A, TCF7, CERS2, DKK3, DEFA6, PRSS50, IL6ST, CD46, PLAC1, HSD17B6, NCOR2, CIC, MCM7, TEC, IL6R, BABAM2, DNMT3B, MYH11, GAD1, ACOX1, ADORA1, PDE7A, TSLP, TALDO1, NCOR1, APOA5, GRIN2B, ACMSD, G6PC1, HRAS, IFNL3, HSPA4, TAF12, CEBPB, PTPRO, FCER1A, CD74, LIN28A, PAK1, ABCG5, MSL1, E2F3, DIRAS3, STAT3, PNRC2, GSTM1, FAS, IFNB1, VCP, CACNA1H, SP100, FHL1, PON1, ETV3, GRK2, SERPINB1, TRAF6, P2RY10, IL2RG, MDK, ISG20, CLGN, ANGPT2, ALDH1A3, CRTC1, BSG, CEACAM1, CHRNE, DAPK1, LEF1, SLC7A1, POU1F1, GTF3C2, PHGDH, REEP5, SRY, SPRR3, PSG5, IL12RB2, PDK4, LHX3, MGAT5, G0S2, ULBP1, PEA15, MAD2L1, PARG, SMPD1, EPAS1, FGFR4, CORO1C, SESN3, S100A6, EPHA1, SOD1, LITAF, LILRB4, MUC2, AHR, SOCS3, RND3, PC, ACTG2, FUT3, NPSR1, FCGRT, TRPC1, RHOB, SNAI3, BCL6, GABPA, TXN, GHR, IRF9, PGLYRP2, ART1, PDE6B, ARG2, COP1, AGTR1, PLTP, INSM1, PRL, NFYA, NR2F1, FUT7, DBI, DST, CSF2RA, JAK3, TIMP1, CPT1A, APLP1, POMGNT1, AREG, RPS3A, CXCL14, UBA7, ABL2, BAX, APOE, LAMC2, BRD7, CDC34, ETF1, YY1, OXT, NAMPT, HDAC5, LGALS3BP, PRG2, HCN2, IGFBP4, NKX6-1, FLG, IL12B, ADRB3, DLL4, UCP2, TXNRD2, NANOG, HLA-E, LCK, CDKN2C, KLF11, IL15, B4GALT5, SAT1, CLEC4G, CD33, C1QB, ADAM10, ERBB3, EGLN3, NOX4, HSP90AA1, MCAT, PDGFC, ACACB, CXCL5, GCK, PON2, CFTR, PPP2CA, DDIT3, PMEL, TRH, STIP1, GCGR, REST, TAC3, TFF1, CRISP1, AGR2, CYP2C8, HLA-C, MUC6, RBL2, F2R, DKK1, ADRB2, EPHA3, MMP11, MX1, CDC25A, KLF1, TAF7, ADRA1A, TOE1, SGK1, SLC25A20, KIR2DL3, ERCC1, ESRRA, HSPA5, SLC3A2, HSPA1B, DCT, ABCG8, IKBKE, ASAH1, OCLN, THBS1, NDUFV1, SYN1, MCM2, FASN, EBNA1BP2, U2AF2, PTPN6, ALB, GATA3, UGDH, TYRP1, ALPI, CFB, RAG1, TGM4, DDC, KRT16, SAMD4A, XPC, COL1A1, GRIN1, C3, CYP2C9, FUT4, SLC26A3, NPAT, CREB1, FAAH, MMP14, IL4, BMP4, EDEM2, SOCS2, MYEF2, HBG1, SIAH1, VEGFD, PFKFB3, NEIL1, DSC2, RAD21, SMAD4, ERCC4, GBP1, FGF19, GFAP, SMO, CTNNB1, FGF2, KIR3DL1, TOP1MT, KIN, PMP22, PROC, F13A1, HAX1, SKIL, MAP4, HEMGN, HLA-DOB, KLF2, HSPB1, DNMT3A, GCM1, EP300, ACKR3, TGFA, NPC1L1, TOMM70, EDN1, NOS2, G6PD, FUS, PLAA, HOXB7, NR1I2, IGF1R, CBFB, HP, POLR2C, PCNA, TERT, TAP2, SLC22A9, MEOX2, CST5, BLK, SIRT6, ZBTB4, FGF1, BAG3, F8, GJB1, RORC, IRF5, LRP1, PERP, SMARCB1, SMAD6, SLC5A5, WRN, SUMO1, CTNNBIP1, SLC2A3, FSHB, PRKCQ, CRABP2, CYP4F12, SLC2A2, FABP2, KMT2A, KDM2A, MYC, GCG, CHRNA5, AGO1, OPRM1, TCF12, GJA1, GPA33, TMEM158, HOXA4, ECM1, RRP1B, RRM2, TDG, SIX4, MYH10, CARM1, JUP, CASP9, E2F7, RAC1, LPIN1, ACADL, BRD3, SSPN, TICAM1, HDAC7, HLF, VIP, MCPH1, CD24, ADAM23, RHOC, BAK1, MME, LILRB2, CHRNA1, TYK2, NDRG1, CYP2E1, ERAP1, FCER2, SF1, ANXA8, GJD2, GSTP1, SLC6A3, WNT11, LTF, CYP27A1, EGR3, MMP7, SERPINC1, AGGF1, CD99, TCEAL1, CDK7, POSTN, POU5F1, ALAS1, DR1, CYP2A6, SUMO2, TLCD3A, FMO4, KLF9, BRS3, ITGA2, COL4A1, HBA2, NR1D1, GIPR, CLK3, ERP29, CD58, PDK1, SCD5, HIPK2, KISS1, PTAFR, SLC22A2, MECOM, BIRC7, MMP1, GMPS, PDGFA, JCHAIN, ARG1, SRD5A3, REG4, BAG2, IL18, ERAP2, IDO2, ZNF148, PIK3CD, APOB, RDX, CD79A, TPMT, SOX1, HLA-DPA1, NR2F6, TCF3, TXNIP, PRKCB, KDM5C, E2F2, F3, AKT2, CSF1, LIPE, SIRT2, SMAD3, SETDB1, PPP2R2B, PLG, ICAM3, MAP1A, ODC1, MTDH, HSPA1A, PDGFRA, CASP7, REPS2, UHRF1, NFATC1, NTRK3, KCNMA1, NFATC2, RUNX2, ANPEP, CCL4, IL13, SLC25A27, HMGA2, DBH, PGF, TP53, SELL, PDCD2, MAOB, HPGDS, HOXA9, IL2, CHRNA3, ABCA3, GUCA2B, CSTA, FCGR2B, NOS1, ACAT2, TMPO, SDC1, IDO1, CTSB, TAGLN, SPRR1A, SFTPA1, SCD, SLC22A6, OGN, UBE2S, CARTPT, TOPBP1, DRD1, CLOCK, ANAPC4, SFTPB, IFNL1, KRT17, BCL2A1, NOX1, THY1, RETN, L1TD1, STMN2, SNCA, TCERG1, RARA, SNAP25, CREB3, CXCR4, STK39, CYP17A1, WFDC2, CD151, PIP, CDC42BPG, DCK, DACT3, GLP1R, DDX21, RNASEL, NEUROG3, HINFP, CA12, HMGA1, CENPW, ST3GAL4, DNAJC3, SERPINA3, HDAC4, CDO1, FUT2, CSF2, GH1, RNASE2, POR, APOA1, SURF1, NDRG2, NR4A3, HLA-B, HIC1, ADH1A, ALX4, TDO2, CD68, CTLA4, VIM, POU2F2, MYCN, KRT12, TWIST2, ST3GAL3, TLR7, CCR3, TERF2, EOMES, DICER1, PRKN, NME3, CX3CL1, TNFRSF13C, LEFTY1, CDH2, CYC1, TFF3, DAP3, HSD11B2, TLR2, NFKB2, ST6GAL1, CHD4, LPL, ACTA2, LGALS3, HLA-DMA, ACP5, PRAM1, CYP1B1, MEFV, CHKA, SULT2A1, PEG10, SLC22A8, PIGR, JUN, CDKN1B, MGST1, EDA, MYL7, SMUG1, ATF1, DAB2, XPA, FMR1, CD28, HSF1, FGF21, S100A10, NAT1, GZMB, KCNN4, LEP, FN1, GCSAM, PTPN13, FABP7, TRIM22, DRD2, FCGR3B, GM2A, SH3BP2, ATF3, EGR2, HDC, PSMB10, SFN, ERN1, RBBP8, ABCG2, ACE2, BGN, MAD1L1, SNAI2, GSS, SLC22A10, TFAP2A, MSX1, PTP4A1, KLF5, ANKRD1, BACH1, TOMM34, NEUROD4, GABRB3, NQO2, DRAM1, SLC9A2, GRPR, ITGA5, SLC39A8, RS1, FHL2, GFER, RRAS2, TRPS1, GLCE, NPY, PER3, GSK3B, BIRC3, SERBP1, SSTR2, FOS, LDHC, TDRD1, CDK1, GPNMB, H2AC8, PIP5K1C, BCL11A, IL17A, ACR, CBS, CYP7A1, ACO1, MTF2, CDAN1, BLM, TMPRSS2, RPLP0, IRS2, LATS2, NKX2-5, CDH11, MPZ, CDK5R1, ZNF300, GNAS, MAVS, ITGA4, NEFL, ALDH1A1, NCOA3, ALOX5, ISL1, LTBR, CD86, ERO1A, MYOCD, MMP20, FOXC2, IGF2R, ADAMTS5, VCAM1, CCL26, GATA2, DHRS2, CDCA7, CRX, ANGPTL4, TWIST1, RECQL4, GJC2, TSC1, PLB1, RASGRP3, ATP1B1, CD38, ALOX15B, FBLN1, RBP3, ICAM1, HOXB13, BTG3, ERVFRD-1, ELF1, KRT15, SPRR1B, PAX3, KLF4, LILRB1, THRSP, ZNF652, ZFP36, EZR, HESX1, BDKRB2, TP63, MEF2D, CYP11B1, PTTG1IP, IMPDH2, BAG1, RECK, KRT20, HEY1, PVR, CHST4, FOXF1, IL17C, PTN, BMAL1, FURIN, STARD3, RTN3, MLH1, DCST1, BTRC, CYP2B6, ILF3, HLA-DPB1, UPP1, ERBB2, ITGB8, GP1BA, CXCR3, INSR, FOSL1, DRG2, TRPM1, A2M, CHGB, SESN1, NLRP2, RORA, SLC5A8, STAT5A, HPSE, CLDN2, MMP9, HTR1A, ITGB2, CRLF1, ACAT1, ATP2A3, BIRC2, SQSTM1, EPHA2, NPHS2, ETS2, PRDX5, KLK3, LHCGR, RXRA, KCNQ2, ADIPOQ, ISYNA1, IRF4, SPI1, XBP1, ETV6, UGT2B4, UCP1, IGF2BP1, SOX9, IGF2BP2, MICA, SLC2A4, CR1, KRT5, TBX3, WEE1, RAD9A, GINS3, EGF, IL6, GDNF, PIK3R3, MCTS1, CHGA, WFS1, MICB, EGLN1, OAS1, ITGA6, GADD45G, OLR1, ASF1B, DCST2, CDH1, ABCB11, HSD17B1, GATA6, LGR5, FGFBP1, CLEC4C, DHCR24, F9, PDE6A, NLRC4, SPAG6, ADAM17, ABCC3, DDR2, ADM, HDAC8, GREB1, FXR2, COL4A3, SMAD7, RAP1A, PRDX3, EIF2AK1, DLG4, LCN2, CD4, UBE2I, RAD51, GTF2I, STAT6, PRC1, TLR3, ORMDL3, COL7A1, ABCB8, COMP, BATF3, DGCR8, AURKB, FLT4, CFH, CLU, PCLAF, RELN, CCND1, FOXO3, CCN1, EFNB3, HAND2, WNT2B, PARP1, KLF8, EMX2, BDNF, PNRC1, DBP, ENG, HMGXB4, CD1D, MIF, FLNA, IRF7, BHLHE22, TIMP2, SRSF1, CEBPA, CR2, DHFR, ATF4, TJP1, SLC13A4, CCR6, MMP13, UGT2B15, PF4, HTRA2, NR3C1, PIAS3, TAF1A, TM4SF1, MLYCD, CHD8, MITF, DCC, SULT1E1, ALOX12, MEF2A, BMP7, ETS1, NQO1, CXCR1, PDIA2, NBN, MIA, IL2RB, GML, XAF1, LYZ, PRMT1, COX4I1, HOXB4, TRPV6, CCNE1, TANK, MADCAM1, MC1R, MUC4, ADIPOR2, ABCC2, FAM162A, CDC20, FABP6, DMRT1, DDB2, ATP2A2, HAS2, PTGIR, PNOC, ROR1, MDM2, EZH2, GTF3C1, JUND, PDYN, POLA1, SRC, COL2A1, CLCN5, RSPO2, RUNX1T1, DNASE2, HNF1A, HLA-DQA1, PHB1, MCM6, GYPB, TNFRSF11A, ALDOB, FANCA, SP1, SALL2, POU2AF1, GJA5, CASP8, CRHR1, HMGCR, CDC42, USP7, IL2RA, TGFB1, SOX3, PRSS8, SIRT1, GPX1, MAP3K14, DISC1, CXCL2, ABCC4, HDAC2, CDC25C, MCM4, POU3F2, HRK, TAL1, IL12A, ST3GAL5, MACROD1, CSRP1, DDIT4, PGK1, CRH, CD2AP, DLL1, E2F4, CDKN3, ARF6, SOX2, PPP1R13B, BCL2, HDAC1, RPL3, EGLN2, CD82, OXTR, TG, ELF3, KRAS, MTHFR, TRAF2, GKN2, TGFB1I1, S1PR1, HPGD, COL11A1, RXFP2, WT1, PEBP1, PTGER2, RFC3, PTGFR, ULK1, IFNG, ERBB4, NF1, UGT2B17, CIDEA, GP6, CRYAB, MAT2A, TLR6, CKM, SEMA6A, NPAS2, TF, FGA, GC, KCNJ11, PAPSS2, ATM, DBF4, IRAG1, ITGB7, THBD, CHAC1, TLX2, CCNB1, LNPEP, FOXO1, SLC16A1, NTF3, CD80, HLA-F, NEUROG1, NAIP, FST, EBI3, PFKFB4, TNFRSF12A, CDA, CIAO1, SLC19A3, CUX1, DNASE2B, TXNRD1, FOXD1, GDAP1, MSR1, ASPM, LOX, TBP, CRISP3, FOXC1, CCK, PRF1, MFSD2A, ALK, TGFBR1, NTRK1, TIMP3, MAP3K5, RASGRP1, CD40, SDC4, MYBL2, SELE, TNFRSF1B, NOTCH1, MCL1, PTTG1, DNASE1, WNT4, PTGER4, TCN2, TOP2A, VEGFA, MYH6, HAP1, PPP1R3C, NCF1, HYAL1, PRNP, ZFHX3, MYCL, LGALS1, CYBB, IL10, CCR7, BBC3, DKK4, TP53I3, USP26, PLAUR, ATG5, GP9, PLK1, MT1E, PCK2, KDR, IL7, TNPO1, EIF3M, TNFRSF10A, S100A4, GALT, GK, HLTF, TRIB3, SMAD1, MAPKAPK3, SYK, DDX18, ABCG1, NTS, CNTNAP2, ALPL, NDUFV2, PLIN2, TP53BP2, VDR, DCDC2, TGFBR2, EPOR, NFE2, AKT1, IGF1, UGCG, PTEN, HSPA6, CRIPTO, TNFRSF21, POLE2, HOPX, SLC10A2, FHIT, ZFP42, CKS2, FABP1, HSD17B11, SYMPK, RARRES1, RARB, PPP2R2D, LPAR2, SLC46A1, TNFSF4, KLF12, EDNRB, FLT3, PER1, IRF1, PRODH, PLAT, CCR4, HSPH1, MC2R, MT1F, WWOX, HCK, CTSK, ELMO3, PGR, LRRN3, SHMT1, IGFBP3, SERPINB2, CCL13, MBP, SREBF2, ARF1, ENO1, CCL20, ONECUT1, BRCA1, CAV1, SHC1, TFDP1, AQP3, CTSD, CXCL1, P4HA1, TNFRSF10B, IL22, HSP90AB1, TSC2, DMD, GFI1B, LXN, KLF10, ACHE, EPB41L4B, CDH5, MTTP, CCR5, CCL22, PGA5, OCA2, MAFF, FGFR1, CDC6, STAT1, FDFT1, IRF3, OLFM4, STS, BCL2L1, F12, IL23R, NUCB1, DGKG, CCL3, SOX4, PSG1, CDK4, CAPNS1, C1QBP, TYR, BPI, P2RX4, SFRP1, SATB1, CHRNB4, CFLAR, TNFSF14, PTK6, NDUFA13, NPHS1, SLC10A1, ACTC1, PDK2, RELB, MT1G, SLC22A3, CRP, CASP2, SLC4A2, ACVRL1, MMP10, SERPINB9, KLK1, FGF7, FOXA2, HLA-DRB1, IFNA2, ATXN2, LIN28B, EFNA1, DACT1, DOK1, SLC1A3, PDIA6, MAPK8, MET, TLR4, AKR1B1, KLF6, RBL1, F10, BCAT1, GRHL2, CGB5, SLC9A3, FMO3, NKX3-1, ETV4, YES1, PTH, CYP2J2, RPA2, MMP3, ASPH, CRMP1, SNAI1, HBP1, PTPRC, NOTUM, PPARD, ELF4, GABRE, TPH1, ADH5, HYOU1, GNRH1, PPL, ITGB1, CABIN1, CSH1, TBXT, ADORA3, ATXN7, SPRR2A, RNF7, PRDX2, NGF, PTPN1, IL33R, DCN, NMU, UBB, MKI67, SFRP2, TXN2, STAT2, ING1, ADA, S100A7, SMARCD3, PROX1, APOC3, NR5A2, PTBP1, GAST, PECAM1, S100A9, PDGFRB, CD247, AXIN1, APCS, B2M, SCNN1A, PTHLH, ATP6V0A2, ERP44, WNT5A, EAF2, CES1, MGAT5B, DLK1, ELN, MSC, ACOT7, ACSL1, ZNF268, AFP, MYH9, IRF8, NFKB1, ZEB1, ADORA2A, CSF3R, CTSG, AR, HBA1, CD8A, FGF8, KRT14, LTBP1, SLC9A1, FAP, GDF15, GSTA1, GDF3, MYOG, SLC19A1, CGA, NSFL1C, OSM, KLK2, STIM1, PLIN1, ITGB3, RRM2B, GDA, CASR, HLA-DOA, FGG, GSC2, CYSLTR1, RIGI, ADIPOR1, ERCC2, BID, RASGEF1B, HLA-DQB1, DNTT, SCN9A, HK2, CD19, NETO2, IGFBP1, MNAT1, MUC17, PDGFB, CCNA2, BEX2, SLPI, KCNQ3, EPCAM, MMP2, SP3, ELK1, CDKN1A, ESR1, CHEK2, DUSP1, EVPL, VLDLR, SLC5A1, TIAL1, FBXO32, PTGDR2, ETV1, BEST1, JAG1, STAT5B, ALKBH2, PBXIP1, FABP4, FBN1, ASCL2, BIRC5, ASXL1, REN, CDH3, AXL, H2AX, TFRC, ITGB4, SAA1, CCNC, SCG3, APOBR, IL5RA, FOXM1, FOLH1, HOXA2, NUCLEOLIN, CENPH, ITGAV, ID2, HMGB1, MAT2B, SLC39A3, THBS2, TP73, RACGAP1, AMH, BMP2, RPRM, CYFIP2, PSMD11, SLC29A1, CD44, HBEGF, ASH1L, PTMA, CAMP, FABP5, PRAME, CYP7B1, SLC20A1, MPG, SLC2A1, NOTCH3, ALOX15, CASP3, MAP2, CSF1R, LDHA, NR0B1, PCSK1, WNT2, IRF2, CDKN2A, DAPK2, GBA1, CD83, ITGAM, NFKBIA, SCARB1, FASLG, NR2E3, PTPRZ1, ATP2C1, MMRN1, IFNAR1, JAK1, LDLR, PLK3, ACTA1, F7, MSH2, TSG101, PPBP, ABCA1, COX6A1, IFNA1, SKP2, BTK, SERPINE1, JAK2, HMOX1, SLC31A1, TINF2, TAT, LMO2, LMTK2, TH, SPRY1, DUSP10, FKBP4, HOXD9, CCL17, TCF4, VMP1, RUNX1, SNCB, FKBP5, MCM10, RARG, KLK4, PLAGL1, LY96, MMP17, PSIP1, BARD1, EGR1, CXCL9, LSS, EPB41L3, ZNF205, PPARG, TP53INP1, APAF1, SERPINB5, MTA3, CYP3A5, HNRNPA2B1, TLR10, SDHB, HLA-DQB2, SOX7, RLN2, CCR2, BACE1
Column: mmc2.xlsx-DGE_table_Imm-high_vs_Imm-low-TFT

Paper: PMC7708794 (part 1 of 3)
